Source: Rummagene, which extracts columns of genes from supplementary tables. Genes are given as human symbols even where the study used another organism, and not in the table's order.

Genes (9): CYP21A2 PTEN COL5A1 COL1A1 PDHA1 FMR1 BRCA1 CHD7 AR
Column: 12967_2023_4243_MOESM1_ESM.xlsx-Table_S4-Unnamed_5
Caption: (NA24385) from the Coriell Institute for Medical Research (Camden, New Jersey, United States) (Table **1**)  Additional file 1. Additional tables

Paper: PMC10257846
